Paper: PMC11142279 (part 6 of 6)
Gene lists read by software from the paper's tables and supplementary files (Rummagene). Names were converted to human gene symbols, whatever the organism studied; row order is not kept.

Column: media-9.xlsx-Severe_level1_vs_level3-Gene_name
Genes (118): ACTG1, ADARB2, ANGPTL4, ATP1A2, ATP5F1E, BASP1, BIN1, CALM1, CAMK2N1, CD14, CELF4, CFL1, CLASP2, CLSTN1, CNP, CPLX2, CRYAB, CSF1R, CSRP1, CST3, CTNND2, DNAJB2, DYNC1H1, DYNLL1, EEF1A1, ERBIN, FGFR3, FLT1, FRMD4A, FRMD5, GFAP, GPM6A, HIP1, HLA-B, HLA-DRA, HNRNPA2B1, HSP90AA1, HSP90AB1, HSP90B1, HSPA1A, HSPA5, HSPB1, ID3, IFITM3, IRS2, KCNIP4, KIF1A, KIF1B, KIF5C, LIMCH1, MAPK10, MBOAT7, MBP, MFSD2A, MID1IP1, MRFAP1, MT-ATP6, MT-CO1, MT-CO2, MT-CO3, MT-CYB, MT-ND1, MT-ND2, MT-ND3, MT-ND4, MT-ND4L, MT-ND6, MT1E, MT2A, MT3, MYL6, NCDN, NLGN4Y, NRXN1, NRXN3, OLFM1, PCDH7, PDE4B, PEA15, PFKP, PLP1, PODXL, PRNP, PSAP, QDPR, QKI, RAB6B, RNF130, RNF220, RPL32, RPL37A, RPLP2, RPS17, RTN4, SCAMP5, SCD5, SELENOP, SELENOW, SEPTIN7, SLC14A1, SLC17A7, SLC1A2, SLC1A3, SLC38A2, SLC44A1, SLCO5A1, SNRPN, SORT1, SPP1, SYT1, TMSB10, TMSB4X, TPT1, TRIM2, TTYH1, TUBB, UBB, YWHAG
